Paper: PMC11977089
Source: Rummagene, which extracts columns of genes from supplementary tables. Genes are given as human symbols even where the study used another organism, and not in the table's order.

Column: 18_2025_5657_MOESM1_ESM.docx-3-Genes
Genes (7): CASP7, BAX, PRMT1, APAF1, CASP9, CRTC3, CASP3

Column: 18_2025_5657_MOESM1_ESM.docx-4-Genes
Genes (5): CASP9, CASP7, APAF1, BAX, CASP3
